Paper: PMC11774830
Gene lists read by software from the paper's tables and supplementary files (Rummagene). Names were converted to human gene symbols, whatever the organism studied; row order is not kept.

Column: mmc1.xlsx-Table_S9-Unnamed_4
Genes (114): ACE, ACR, ACRBP, ACRV1, ACTL9, ADAM2, ADAM30, ADAM32, AGA, AKAP3, AKAP4, ANPEP, APCS, APMAP, ATP1B3, ATP8B3, ATRN, AZU1, BPIFA3, BSG, BSPH1, C19orf18, CATSPERT, CCT7, CD46, CD47, CFAP61, CLMN, CLU, CPD, CPQ, CPVL, CTSF, CXorf66, DKKL1, DPEP3, DPP7, DPY19L2, ELSPBP1, EQTN, FLG2, FLNA, FN1, FUCA1, GAA, GDE1, GGH, GLB1L, GLG1, GLIPR1L1, GNS, GP2, GPX4, GUSB, HSP90B1, HYOU1, IL4I1, INSL6, IZUMO1, IZUMO2, IZUMO4, LAMP1, LMAN2, LRRC37A2, LRRC37A3, LRRC37B, LUZP2, LYPD4, LYZL6, MFGE8, MMEL1, NCSTN, NPTN, NUP210, NUP210L, ODAD4, PDE11A, PEBP4, PLBD2, PRCP, PRSS37, PRSS54, PRSS55, PTCHD3, RAB2A, RAE1, RNASE13, SLCO6A1, SMCP, SPACA1, SPACA7, SPAM1, SPANXB1, SPATA31F3, SPESP1, STPG2, SUN5, SYNGR4, SYPL1, TEX101, TEX29, TGOLN2, THBS1, TSPAN6, TUBB4A, UBQLN1, UBR4, VDAC2, WDR77, WFDC2, WFDC3, ZAN, ZPBP, ZPBP2

Column: mmc1.xlsx-Table_S10-Unnamed_1
Genes (13): ACE, AKAP4, ASPG, CLU, DPP7, EQTN, GLB1L, IL4I1, INSL6, IZUMO4, LRRC37A2, ZPBP, ZPBP2
